Paper: PMC8547282
Gene lists read by software from the paper's tables and supplementary files (Rummagene). Names were converted to human gene symbols, whatever the organism studied; row order is not kept.

Column: v1.xml-Table_4B-Gene
Genes (5): DRD2, DRD4, DRD3, COMT, OPRM1
